Paper: PMC8540209
Source: Rummagene, which extracts columns of genes from supplementary tables. Genes are given as human symbols even where the study used another organism, and not in the table's order.

Column: vetsci-08-00216.nxml--Gene_ID
Caption: mainly ribonuclear transport proteins. The top 50 most abundant ST proteins are displayed in **Table 2**  Identification by mass spectroscopy of top 50 most abundant sheep abomasal scrape tissue (ST) proteins eluted from a Tci-gal-1 columnO-glycanTFF2-RPS15ITGA3LOC101113624LRP1ITGA1CAOITGB6QSOX1NDRG1SPCS1CD163IGF2RERMP1MFAP4NPTNSPINT2LAMP1CD47RIPK1ACECTL4MTX1MCAMDKC1MUC13RTN3RPL21EHDLBPGATD3ALASP1GNASPROCRMTHFD1LAMA5PABPC4ARL8BNPC1CYB5BRPL29TM9SF2ERGIC1DPP4CD46PECAM1ITGB5IDH3BENPP1HLA-DRB3
Genes (46): ACE, ARL8B, CD163, CD46, CD47, CYB5B, DKC1, DPP4, ENPP1, ERGIC1, ERMP1, GATD3, GNAS, HDLBP, HLA-DRB3, IDH3B, IGF2R, ITGA1, ITGA3, ITGB5, ITGB6, LAMA5, LAMP1, LASP1, LRP1, MCAM, MFAP4, MTHFD1, MTX1, MUC13, NDRG1, NPC1, NPTN, PABPC4, PECAM1, PROCR, QSOX1, RIPK1, RPL29, RPS15, RTN3, SLC44A4, SPCS1, SPINT2, TFF2, TM9SF2
